Paper: PMC5600152
Gene lists read by software from the paper's tables and supplementary files (Rummagene). Names were converted to human gene symbols, whatever the organism studied; row order is not kept.

Column: v1.xml-Table_1-Genesymbol
Genes (21): AQP3 CCN2 CXCL3 DEFB4A FLG HAS3 HPGD KRT10 KRT14 LAMA3 LAMC2 MMP1 PPARG PTEN PTGS2 RARG RARRES1 RBP1 S100A7 SERPINB1 STAT3
